Source: Rummagene, which extracts columns of genes from supplementary tables. Genes are given as human symbols even where the study used another organism, and not in the table's order.

Genes (10): PPARGC1A, TNF, UCP1, PPARG, GLO1, DIAPH1, CD68, CIDEA, CCL2, AGER
Column: 41366_2021_878_MOESM9_ESM.xlsx-Suppl_Table_3-Unnamed_2
Caption: 14; \documentclass[12pt]{minimal} \usepackage{amsmath} \usepackage{wasysym} \usepackage{amsfonts} \usepackage{amssymb} \usepackage{amsbsy} \usepackage{mathrsfs} \usepackage{upgreek} \setlength{\oddsidemargin}{-69pt} \begin{document}$$\hat \beta = 0.794$$\end{document}β^=0.794, [0.**3**]  Supplemental Table 3

Genes (12): UCP1, CIDEA, TNF, GLO1, PPIA, PPARGC1A, PPARG, IPO8, DIAPH1, AGER, CCL2, CD68
Column: 41366_2021_878_MOESM7_ESM.xlsx-Suppl_Table_1-Unnamed_1
Caption: cDNA samples were diluted **1**  Supplemental Table 1

Genes (9): CIDEA, DIAPH1, GLO1, AGER, PPARGC1A, TNF, UCP1, PPARG, CCL2
Column: 41366_2021_878_MOESM8_ESM.xlsx-Suppl_Table_2-Unnamed_2
Caption: significant gene/clinically-relevant-measure correlations were observed in SAT (Supplemental Table 2) or OAT (Supplemental Table **3**)  Supplemental Table 2

Paper: PMC8380543
